Source: Rummagene, which extracts columns of genes from supplementary tables. Genes are given as human symbols even where the study used another organism, and not in the table's order.

Genes (2369): AAGAB, AASS, ABCA12, ABCA6, ABCA8, ABCB1, ABCB11, ABCC1, ABCC3, ABCC4, ABCD3, ABCE1, ABHD14A-ACY1, ABHD16B, ABHD5, ABI3BP, ABR, ABRA, ABTB1, ABTB3, ACAP1, ACKR3, ACO1, ACOT11, ACOX1, ACP3, ACRV1, ACSBG2, ACSL1, ACSL3, ACTG1, ACTL7B, ACTR3, ACTRT1, ACVR1, ACVR1C, ACVR2A, ADAM11, ADAM28, ADAM29, ADAM7, ADAM9, ADAMTS10, ADAMTS3, ADAMTS5, ADAMTS6, ADAMTS7, ADAMTSL5, ADAP1, ADCY1, ADCY10, ADCY8, ADGRA2, ADGRA3, ADGRB1, ADGRB2, ADGRF1, ADGRF4, ADGRG6, ADGRL2, ADGRL3, ADGRL4, ADK, ADORA2A, ADPRHL1, ADRA1D, AEBP1, AEBP2, AFDN, AFG2A, AFG3L2, AGA, AGL, AGMAT, AGMO, AGPAT2, AGPAT4, AGR3, AGRN, AGTR1, AGTR2, AHCYL1, AHDC1, AHR, AIMP1, AJUBA, AK3, AK4, AKAP12, AKAP13, AKAP6, AKIRIN2, AKR1B15, AKR1C3, AKT2, ALCAM, ALDH1L2, ALDH3B2, ALDOA, ALG10B, ALG5, ALKBH8, ALPK1, ALX1, AMIGO2, ANGPT1, ANGPTL3, ANGPTL6, ANK1, ANK3, ANKDD1B, ANKH, ANKLE1, ANKRD13C, ANKRD13D, ANKRD17, ANKRD28, ANKRD31, ANKRD33B, ANKRD45, ANKRD6, ANKRD65, ANKUB1, ANLN, ANOS1, ANPEP, ANTKMT, ANTXR2, ANTXRL, ANXA1, ANXA10, ANXA13, AOC1, AP1S3, AP3M2, AP4S1, APBB2, APOBEC3D, APOL1, APRT, AQP9, AREG, ARFIP1, ARHGAP15, ARHGAP18, ARHGAP22, ARHGAP24, ARHGAP29, ARHGAP32, ARHGAP35, ARHGAP45, ARHGEF16, ARHGEF25, ARHGEF28, ARHGEF3, ARHGEF6, ARID1A, ARID3A, ARID5B, ARL4A, ARL4C, ARL8B, ARMC9, ARPC1B, ARPC5, ARPP19, ARSI, ARSJ, ART3, ASAH2, ASAP3, ASB5, ASB7, ASCC3, ASCL2, ASH1L, ASTE1, ATAD2B, ATF3, ATF7IP, ATG10, ATG16L1, ATG16L2, ATG4D, ATG7, ATL2, ATM, ATOSA, ATP10D, ATP11B, ATP23, ATP6V0A4, ATP6V1E1, ATP6V1G3, ATP6V1H, ATP8B1, ATP9A, ATRIP, ATRN, ATXN7L3B, AUTS2, AVP, B3GALT2, B3GNT3, B3GNT4, B3GNT5, B3GNT7, B4GALNT2, B4GALT6, BACE1, BACE2, BAIAP2L2, BANK1, BATF3, BBS12, BCAS1, BCAS2, BCAS3, BCHE, BCKDHB, BCL2, BCL2L10, BCL2L14, BCL6, BCOR, BCORL1, BDH1, BDNF, BEND3, BEND5, BEST1, BET1, BFSP1, BICD2, BIRC3, BIRC7, BLOC1S3, BLVRA, BLZF1, BMAL2, BMI1, BMP1, BMP2, BMPER, BMPR1B, BORA, BRD10, BRD9, BRI3, BRINP1, BRMS1L, BTBD17, BTBD2, BTG1, BTG3, BTN3A2, C11orf87, C12orf60, C16orf86, C19orf25, C1D, C1GALT1, C1QTNF1, C1QTNF12, C1QTNF2, C1QTNF5, C1QTNF7, C1orf105, C20orf204, C2CD2, C2CD3, C2CD4A, C3AR1, C3orf18, C3orf49, C3orf52, C3orf62, C4orf33, C4orf51, C5orf46, C6orf141, C6orf52, C6orf62, C7orf33, C8B, C8orf34, C8orf88, C9, C9orf85, CA2, CA8, CAB39, CABCOCO1, CABLES1, CACHD1, CACNA2D1, CACYBP, CALCRL, CALD1, CALHM2, CALML5, CAMK2B, CAMK2N1, CAMK4, CAMKK1, CAMSAP1, CAMSAP3, CARD6, CASP12, CASP4, CAST, CASZ1, CAV2, CBARP, CBFA2T2, CBLB, CBR1, CBS, CBX4, CC2D1A, CCBE1, CCDC13, CCDC172, CCDC178, CCDC185, CCDC190, CCDC3, CCDC42, CCDC57, CCDC68, CCDC80, CCDC9B, CCKAR, CCKBR, CCL20, CCN5, CCNA1, CCND3, CCNE1, CCNYL1, CCRL2, CCSAP, CCSER1, CCSER2, CD163L1, CD180, CD200, CD200R1L, CD226, CD248, CD274, CD28, CD2AP, CD302, CD34, CD36, CD58, CD83, CDAN1, CDC14B, CDC14C, CDC42BPA, CDC42EP1, CDC42EP2, CDC42EP3, CDC42EP4, CDC7, CDCA7L, CDCP2, CDH11, CDH18, CDH2, CDH26, CDH5, CDH7, CDH9, CDK1, CDK14, CDK17, CDK6, CDKL2, CDKN2A, CDKN2B, CDKN2C, CDRT15, CDS1, CDV3, CEBPA, CEBPD, CEBPG, CELSR1, CELSR3, CEMIP, CENPE, CENPN, CEP126, CEP128, CEP152, CEP170B, CEP97, CERCAM, CERT1, CES4A, CFAP144, CFAP20DC, CFAP251, CFAP300, CFAP46, CFAP54, CFAP58, CFAP74, CFDP1, CFH, CFLAR, CGB8, CH25H, CHAC2, CHCT1, CHD9, CHGB, CHL1, CHML, CHN2, CHP2, CHPT1, CHRM3, CHST3, CHST6, CHST9, CHSY3, CIB1, CIBAR2, CIDEC, CIROZ, CITED2, CITED4, CLASP2, CLCA4, CLCF1, CLCN1, CLDN11, CLDN12, CLDN16, CLDN17, CLDN7, CLEC18A, CLEC2A, CLEC2B, CLIC5, CLINT1, CLIP2, CLIP4, CLMN, CLPSL1, CLSTN1, CLVS2, CMTM7, CMYA5, CNN2, CNOT1, CNOT2, CNOT6L, CNOT7, CNTLN, CNTN1, CNTN6, CNTNAP5, COBLL1, COL11A1, COL16A1, COL18A1, COL23A1, COL24A1, COL4A2, COL4A6, COL5A2, COL8A1, COL8A2, COL9A2, COLEC11, COLGALT1, COMMD1, COMP, COPS8, CORO6, CORT, COX18, COX8C, CP, CPA6, CPAP, CPM, CPNE4, CPNE7, CPQ, CPT1A, CRABP2, CRACDL, CRADD, CRB3, CRCT1, CREB1, CREB5, CRELD2, CRIP2, CRYAA, CRYM, CSGALNACT2, CSMD1, CSPG4, CSRNP2, CSRP3, CST4, CST6, CSTB, CTAGE1, CTBP2, CTHRC1, CTIF, CTLA4, CTNNA1, CTNND2, CTSC, CTSO, CTSS, CTSZ, CTTNBP2, CTTNBP2NL, CTXN3, CUBN, CUEDC1, CUL2, CUX1, CUZD1, CXCL13, CXCL8, CXXC4, CXXC5, CYB561, CYB5A, CYB5R3, CYFIP2, CYGB, CYP27B1, CYP2J2, CYP2U1, CYP2W1, CYP3A7-CYP3A51P, CYP4X1, CYP51A1, CYRIA, CYRIB, CYYR1, DAB2IP, DACH1, DACT1, DAD1, DAGLA, DBNDD2, DCAF17, DCBLD1, DCBLD2, DCDC2, DCHS2, DCLK2, DCLK3, DDI2, DDX10, DDX17, DDX25, DDX59, DENND10, DENND1B, DENND2D, DENND6B, DEPDC1, DERA, DESI2, DGCR6L, DHCR24, DHRS12, DHRS2, DHRS7, DHX8, DIO2, DIP2B, DIP2C, DIPK1A, DIPK2A, DIS3, DIS3L2, DISP3, DIXDC1, DLC1, DLG2, DLX2, DMD, DMRT2, DMRTA1, DMRTA2, DNAAF9, DNAH5, DNAH8, DNAI3, DNAJA2, DNAJB6, DNAJC22, DNAJC5B, DNAL1, DNASE1L1, DNMBP, DOCK10, DOCK5, DOCK6, DOK1, DOK6, DOK7, DPF1, DPF3, DPYSL3, DRAP1, DSC1, DSG1, DSG3, DSP, DST, DTHD1, DTNBP1, DUS1L, DUSP1, DUSP19, DUSP2, DUSP9, DUT, DYNC1I2, DYNLL1, DYNLRB2, DZIP1, EAF2, EBF1, EBF2, ECHDC1, EDIL3, EDN2, EDNRA, EEA1, EED, EEF1A1, EEF2K, EEF2KMT, EFCAB11, EFEMP1, EFHB, EFHD2, EFNA5, EGF, EGFL7, EGFLAM, EGFR, EGR3, EHF, EIF2B2, EIF2D, EIF4A2, EIF4E3, EIF4G3, EIF5, ELFN1, ELK3, ELOVL1, ELOVL6, ELP3, EMB, EMC2, EMID1, EML6, EMP1, EMP3, ENC1, ENGASE, ENOX1, ENTPD8, ENTREP1, ENTREP2, EP400, EPAS1, EPB41, EPB41L1, EPB41L2, EPC1, EPDR1, EPGN, EPHA2, EPHA3, EPHA4, EPHA6, EPHA7, EPHB4, EPHB6, EPPK1, EPS15, EPS8L1, ERAP1, ERAP2, ERCC1, ERF, ERICH1, ERO1A, ERRFI1, ERVH48-1, ESPN, ESR1, ESRP1, ESX1, ETS1, ETV1, ETV3, EVA1B, EVA1C, EVI5, EVX1, EXD1, EXD3, EXOC2, EXOSC2, EXT1, EYA1, EYA2, EYA4, EYS, F13A1, FAAP20, FABP7, FADS3, FAH, FAM117B, FAM120B, FAM133B, FAM13A, FAM151B, FAM167A, FAM171A1, FAM181B, FAM184A, FAM185A, FAM193A, FAM193B, FAM20A, FAM216B, FAM241A, FAM241B, FAM3C, FAM50A, FAM50B, FAM53A, FAM90A1, FANCM, FAR1, FARSB, FASN, FAT1, FAT3, FAT4, FBLIM1, FBLN2, FBLN5, FBN1, FBXL2, FBXO25, FBXO32, FBXO33, FBXW11, FBXW7, FCER1A, FER, FER1L6, FERRY3, FES, FETUB, FEZ1, FEZ2, FGD6, FGF1, FGF18, FGF20, FGF7, FGFR3, FGFRL1, FGR, FHIP1A, FIBCD1, FIGN, FIGNL2, FILIP1L, FJX1, FKBP4, FLI1, FLVCR1, FLYWCH2, FMNL2, FNDC11, FNDC3B, FNDC4, FOSB, FOXA1, FOXD1, FOXK1, FOXN2, FOXO6, FOXP1, FOXP2, FRK, FRMD3, FRMD6, FRRS1, FRYL, FRZB, FSBP, FST, FSTL1, FSTL3, FTCD, FTL, FTO, FUBP1, FUNDC1, FUOM, GAA, GAB1, GABRP, GABRR3, GADD45A, GADD45B, GADD45G, GAK, GAL3ST2, GALNT2, GALNT5, GALNT7, GAPVD1, GARNL3, GAS2, GAS6, GASK1B, GATB, GATD3, GBE1, GBF1, GBP2, GBP6, GC, GCFC2, GCNT1, GDPD4, GDPD5, GET3, GGT7, GIMAP2, GIMAP8, GIPC2, GJA1, GJA10, GJB2, GJC1, GLI2, GLI3, GLIPR1, GLIPR2, GLIS3, GLRA2, GLRB, GLRX2, GML, GNA13, GNAT3, GNB1L, GNE, GOLGA6L7, GOLIM4, GON7, GORASP2, GOSR1, GPATCH1, GPC1, GPC3, GPC6, GPD2, GPR135, GPR150, GPR153, GPR176, GPR20, GPR37, GPR52, GPR55, GPR85, GPR87, GPT2, GRAMD2B, GRB10, GREB1L, GREM2, GREP1, GRIA1, GRIA3, GRIK2, GRIN2D, GRIP1, GRM5, GRM8, GRTP1, GRXCR1, GSDMC, GSDMD, GSE1, GSG1, GSTM1, GTF2H5, GUCY1B1, GXYLT1, GYPA, H1-2, HAAO, HACD1, HAGHL, HAPLN2, HAPLN3, HAS2, HAS3, HBP1, HCRTR1, HDAC9, HDGFL1, HDGFL3, HEATR6, HECA, HECTD1, HECW2, HEMK2, HERC3, HERC6, HES2, HES4, HEY1, HGFAC, HGSNAT, HHAT, HHEX, HHIPL2, HID1, HIF1A, HIF3A, HINT1, HIPK3, HLF, HMCN1, HMGB1, HMGCLL1, HMGN5, HMHB1, HNRNPA3, HNRNPF, HOATZ, HOXA1, HOXB1, HOXD11, HPCAL1, HS3ST1, HS3ST2, HS3ST3A1, HS6ST1, HS6ST2, HSD17B13, HSDL2, HSF2BP, HSP90AB1, HSPA13, HSPA4, HSPA4L, HSPA8, HSPBAP1, HTRA1, HTT, HYCC2, IDO1, IDO2, IFIT2, IFIT3, IFNAR1, IFNK, IFRD1, IGF2BP1, IGFBP3, IKBKG, IKZF3, IL11, IL12RB1, IL12RB2, IL15, IL17C, IL17RA, IL1RAP, IL20RB, IL21, IL22, IL33R, ILDR1, ILRUN, IMPDH1, IMPG1, ING1, INIP, INO80C, INO80D, INPP4B, INPP5A, INSIG1, INSIG2, INTU, IPCEF1, IPMK, IQCK, IQGAP2, IRAG2, IRAK1BP1, IRAK3, IRF2, IRF2BP2, IRF2BPL, IRF4, IRF7, IRX1, ISM2, ISYNA1, ITGA2, ITGAE, ITGB2, ITGB3, ITGB3BP, ITGB6, ITM2B, ITM2C, ITPKA, ITPRID2, JADE1, JADE2, JAG2, JAK3, JPH1, KANK1, KANK2, KANK4, KAT6B, KATNA1, KBTBD7, KCNAB2, KCNE4, KCNG1, KCNH2, KCNH5, KCNH7, KCNIP2, KCNJ18, KCNK18, KCNK2, KCNMB2, KCNQ1, KCNS1, KCNS2, KCNS3, KCTD12, KCTD16, KCTD3, KCTD4, KDELR3, KDM2B, KDM3A, KDM4C, KDM6A, KIAA0232, KIAA0825, KIAA1614, KIAA1755, KICS2, KIDINS220, KIF11, KIF13B, KIF26B, KIF2B, KIF2C, KIZ, KLF1, KLF10, KLF12, KLF13, KLF4, KLF5, KLHL13, KLHL30, KLHL32, KLHL36, KLHL38, KLK6, KPNA1, KRAS, KREMEN1, KRR1, KRT16, KRT20, KRT23, KRTAP19-1, KYNU, L1TD1, LAMA2, LAMA3, LAPTM5, LARGE2, LARP4B, LARS2, LAT2, LAX1, LDAH, LEPROT, LFNG, LGALS8, LGMN, LGSN, LHCGR, LHFPL2, LHFPL6, LHX1, LHX9, LIF, LIMS1, LIN28B, LIN7B, LINGO2, LIPG, LMF2, LMNTD1, LMO3, LMO7, LMOD3, LNPK, LOX, LPCAT1, LPIN2, LPO, LPXN, LRCH3, LRFN4, LRFN5, LRMDA, LRP12, LRP1B, LRRC1, LRRC31, LRRC3B, LRRC43, LRRC8E, LRRFIP2, LRRIQ3, LRRN1, LRRN3, LRRN4, LRRTM3, LRTM2, LSM14B, LSM6, LSP1, LTB4R, LTBP1, LTBP3, LTBR, LUZP2, LY6E, LYPD6, LYPLAL1, MAB21L4, MACC1, MACF1, MACROD2, MAD1L1, MAD2L2, MAFK, MAGI3, MALL, MAML3, MAMLD1, MAN2A1, MAN2B2, MANBA, MANSC1, MAP1B, MAP1LC3C, MAP2, MAP2K3, MAP2K6, MAP3K13, MAP3K20, MAP3K7CL, MAP4, MAPK10, MAPK12, MARK1, MARK3, MARS2, MAST4, MATN2, MATN3, MB, MBD2, MBL2, MBNL1, MBNL2, MBOAT2, MBP, MC1R, MC3R, MC4R, MCC, MCF2L2, MCHR2, MCRIP2, MCTP2, MCUB, MDFIC, MDGA1, MDH2, MECOM, MED13, MED18, MED4, MED6, MEDAG, MEF2A, MEF2C, MEGF6, MEI4, MELK, MELTF, MET, METAP1, METRN, METTL17, METTL18, METTL21C, METTL22, METTL26, METTL4, MEX3D, MFAP2, MGAT4C, MGAT5, MGST2, MIB1, MID1, MIDN, MIER1, MIGA1, MINDY2, MISP, MLIP, MLX, MMADHC, MME, MMP13, MMP2, MMP23B, MMP25, MMP28, MMP7, MMUT, MOCS1, MOK, MORC3, MORN3, MOSPD1, MPDZ, MRAP2, MRC2, MRPL1, MRPL4, MRPL41, MRPL51, MRPS16, MRPS18A, MRPS23, MRTFA, MRTFB, MSR1, MSRB3, MT1A, MT1F, MT1M, MTAP, MTERF4, MTHFD1L, MTMR10, MTMR11, MTNR1B, MUC15, MUC2, MUC5AC, MUSK, MUTYH, MXRA8, MYCL, MYCT1, MYH14, MYH3, MYO1B, MYO1C, MYO1E, MYO1G, MYO3B, MYOF, MYOZ2, MYRFL, NAALADL2, NABP1, NANOG, NANOS1, NAPG, NARS2, NBAS, NCAPG2, NCK2, NCKAP5, NCKAP5L, NCOA2, NCOA7, NCOR2, NDUFV2, NECTIN3, NEDD4, NEDD4L, NEDD8, NEDD9, NEFL, NEIL3, NET1, NEURL1B, NEUROD2, NFATC1, NFATC2, NFATC3, NFE2L2, NFE2L3, NFIA, NFIB, NFIC, NFIL3, NFKB1, NGDN, NGF, NGFR, NHERF2, NHLRC4, NHSL1, NHSL3, NIBAN1, NIBAN2, NICOL1, NIF3L1, NKAIN2, NKAIN3, NKPD1, NKX2-6, NMBR, NOBOX, NOCT, NODAL, NOG, NOL4L, NOTO, NOVA1, NOX4, NPAP1, NPB, NPC1L1, NPEPL1, NPFFR2, NPY, NR2F2, NRARP, NRBF2, NRCAM, NRG1, NRN1, NRP1, NRP2, NRSN2, NRXN1, NRXN2, NRXN3, NSG1, NSMAF, NSMCE3, NT5C, NT5C2, NT5C3B, NT5M, NTHL1, NTMT1, NTN3, NTNG1, NTRK1, NTRK2, NTSR1, NUDT12, NUDT14, NUDT3, NUP214, NYAP1, NYNRIN, OAT, OAZ3, OBSL1, OCIAD2, OCLN, ODC1, ODF2, OIT3, OLFML2B, OPA1, OPCML, OPN5, OPRK1, OPTC, OR10V1, OR13G1, OR2V1, OR5K1, ORAI2, ORM1, ORMDL3, OSBP2, OSBPL3, OSBPL5, OSBPL9, OSM, OSMR, OTUB1, OTUD1, OTULIN, OXR1, P2RY1, PABPC1, PACS1, PAFAH1B1, PAG1, PAK1, PALLD, PALMD, PANK1, PANX2, PAPOLG, PAPPA, PAPSS2, PARD3, PARD3B, PARP16, PARP8, PAX9, PBX1, PCCA, PCDH15, PCDH18, PCDH7, PCMTD1, PCSK1, PCSK4, PCSK9, PDCD1, PDCD1LG2, PDE1A, PDE3A, PDE4B, PDE4D, PDE4DIP, PDE6G, PDGFA, PDGFB, PDGFC, PDHA2, PDLIM1, PDLIM2, PDLIM3, PDLIM5, PDSS2, PDZK1IP1, PDZRN4, PEBP1, PEBP4, PFKFB3, PGAP1, PGAP2, PGCKA1, PGF, PGM3, PHACTR1, PHACTR2, PHACTR4, PHC1, PHKB, PHLDB2, PHLPP1, PHOX2A, PHTF1, PHTF2, PI4K2A, PID1, PIDD1, PIGZ, PIK3C2G, PIK3C3, PIK3CB, PIK3IP1, PIM1, PISD, PITPNA, PITPNC1, PITPNM1, PITX3, PJA1, PKIA, PKN2, PKP1, PKP4, PLA2G4A, PLA2G7, PLAAT3, PLAC8, PLAGL1, PLAGL2, PLB1, PLCE1, PLCG2, PLCH2, PLD1, PLD6, PLEC, PLEKHA5, PLEKHA7, PLEKHF2, PLEKHG7, PLEKHM3, PLG, PLIN3, PLIN4, PLK2, PLPP2, PLPP4, PLPPR1, PLSCR4, PLXDC2, PLXNB2, PMFBP1, PMP2, PNKP, PNMA8A, PNMA8B, PNPLA2, PNPT1, PNRC1, PODNL1, POF1B, POFUT3, POLQ, POLR3C, POM121L12, POMGNT2, POPDC2, POTEA, POU2F1, POU2F2, POU3F2, PPA1, PPARA, PPARG, PPARGC1A, PPIF, PPM1K, PPP1CA, PPP1CB, PPP1R12B, PPP1R14A, PPP1R3A, PPP1R3C, PPP1R9A, PPP1R9B, PPP2R5C, PPP2R5E, PPP4R2, PPP4R3B, PQBP1, PRCD, PRDM1, PRDM14, PRDM9, PRDX5, PRELID2, PREP, PREX1, PRICKLE2, PRKACB, PRKAR1B, PRKCH, PRKD2, PRKG1, PRLHR, PRMT6, PROC, PROM1, PROM2, PRR15, PRR16, PRR20C, PRR22, PRR36, PRR5, PRR5-ARHGAP8, PRR5L, PRRG4, PRRT4, PRSS12, PRTFDC1, PRXL2A, PSAT1, PSD2, PSD3, PSG5, PSKH2, PSMA2, PSMB1, PSMB7, PSMD10, PSPC1, PSPH, PSTPIP1, PSTPIP2, PTCHD4, PTDSS1, PTGER4, PTGS1, PTHLH, PTK2, PTK6, PTMA, PTP4A2, PTPN13, PTPN14, PTPN2, PTPRC, PTPRD, PTPRG, PTPRK, PTPRM, PTPRO, PTPRZ1, PTRH2, PWWP2B, PXDN, PYCR1, PYHIN1, QKI, QPCT, QTMAN, R3HDM4, RAB12, RAB18, RAB24, RAB27B, RAB28, RAB30, RAB35, RAB3B, RAB3GAP1, RAB3GAP2, RAB7A, RABAC1, RABGAP1L, RABGGTB, RABL2A, RAC1, RAC2, RAC3, RAD18, RAD21L1, RAD51AP2, RAD51B, RAD54B, RAG2, RAI14, RALBP1, RALGDS, RANBP3L, RANBP6, RAP1GAP2, RAP1GDS1, RAP2B, RAPGEF2, RAPGEF3, RAPGEF4, RAPH1, RARB, RARRES1, RASA3, RASAL2, RASD2, RASGEF1B, RASSF10, RASSF6, RASSF9, RB1, RBBP8, RBFOX2, RBIS, RBM41, RBM43, RBM47, RBMS1, RBMS2, RBMS3, RBP1, RCC1, RCL1, RDH14, REEP3, REEP6, RELN, REPS1, RERE, RERGL, REST, RET, RETREG1, REV1, RFC1, RFC3, RFESD, RFPL4B, RFX3, RFX7, RGCC, RGS10, RGS17, RGS19, RGS2, RHBDF1, RHBDL1, RHOBTB1, RHOC, RHOT2, RHOU, RHPN2, RIC1, RIMS1, RIMS2, RIN2, RINL, RIOX1, RIPK1, RIPK2, RIPK4, RIPOR2, RMDN2, RND3, RNF11, RNF128, RNF145, RNF152, RNF2, RNF213, RNF217, RNF223, RNF224, RNF24, RNF43, RNGTT, RNLS, ROBO1, ROBO2, ROPN1, RORA, ROS1, RPAIN, RPL10L, RPL36, RPL37A, RPRD1A, RPS6KA5, RPS6KL1, RPTN, RREB1, RSBN1L, RSPO3, RTL10, RTN4, RUFY4, RUNDC3B, RUNX1, RUNX1T1, RUNX2, RUNX3, RWDD4, RXFP1, RXRA, RYR1, S100A5, S100A7A, S1PR3, SACK1G, SACS, SAMD11, SAMD13, SAMD4A, SAMD9, SAP25, SAR1A, SARDH, SATB2, SBK3, SC5D, SCAF11, SCAP, SCG2, SCGN, SCN1A, SCN3A, SCN9A, SCNN1D, SCRG1, SEC22B, SELENOO, SEM1, SEMA3A, SEMA3C, SEMA3D, SEMA6B, SEMA6D, SEMA7A, SENP8, SERPINB1, SERPINB11, SERPINB12, SERPINB2, SERPINB5, SERPINB7, SERPINE2, SERPING1, SESN1, SEZ6L, SFR1, SFRP1, SH2B3, SH2D2A, SH3BP1, SH3BP2, SH3KBP1, SH3PXD2A, SH3RF1, SH3TC2, SHANK3, SHCBP1L, SHH, SHISA2, SHISA5, SHISAL1, SHOC1, SHOC2, SHROOM3, SIAH1, SIGIRR, SIK1, SIM1, SIX3, SIX5, SKI, SKIDA1, SLC10A6, SLC10A7, SLC11A2, SLC12A7, SLC12A8, SLC13A1, SLC13A5, SLC14A2, SLC16A12, SLC16A3, SLC16A7, SLC16A8, SLC19A1, SLC1A2, SLC22A23, SLC22A3, SLC22A31, SLC22A4, SLC25A1, SLC25A16, SLC25A22, SLC25A29, SLC25A31, SLC25A33, SLC26A5, SLC26A6, SLC26A7, SLC27A2, SLC29A1, SLC2A13, SLC2A14, SLC2A7, SLC34A2, SLC35A3, SLC35B3, SLC35F2, SLC35F3, SLC35H1, SLC37A2, SLC38A11, SLC38A2, SLC38A4, SLC38A9, SLC40A1, SLC44A3, SLC45A1, SLC45A4, SLC46A1, SLC49A3, SLC4A7, SLC52A2, SLC5A12, SLC6A14, SLC6A15, SLC6A8, SLC75A1, SLC7A11, SLC7A14, SLC7A5, SLC8A1, SLC8A3, SLC9A5, SLCO4C1, SLIT2, SLITRK1, SLITRK6, SLMAP, SLU7, SMAD3, SMAD7, SMARCA2, SMIM1, SMIM18, SMIM30, SMIM5, SMLR1, SMOC1, SMOX, SMR3A, SMTN, SMU1, SMYD2, SMYD3, SNAI1, SNAI2, SNCA, SNRNP27, SNRNP35, SNRPE, SNTB2, SNX12, SNX16, SNX22, SNX25, SNX31, SNX32, SNX7, SNX8, SOCS3, SORL1, SOS1, SOWAHD, SOX18, SOX2, SOX5, SOX7, SP100, SP8, SPACA9, SPAG16, SPAG17, SPATA18, SPATA2L, SPATA31D1, SPATA31F3, SPATS1, SPATS2L, SPC24, SPCS3, SPEF2, SPIDR, SPINDOC, SPINK5, SPMIP2, SPMIP3, SPMIP8, SPNS2, SPOCK3, SPOP, SPOPL, SPP2, SPRED2, SPRR1B, SPRY2, SPSB2, SPTBN1, SPTLC2, SPTSSA, SRC, SRCIN1, SRP54, SRPK2, SRSF12, SSBP2, SSBP4, SSR1, SSR4, SSTR1, SSTR5, ST18, ST3GAL4, ST3GAL6, ST8SIA4, ST8SIA6, STAG1, STAM, STAM2, STARD13, STAT1, STAT4, STEAP3, STEAP4, STIM2, STK24, STK3, STMND1, STOM, STOX2, STPG2, STRN, STXBP1, STXBP6, SUCLA2, SUPT7L, SUSD5, SUZ12, SYK, SYNDIG1, SYNE2, SYNGR2, SYNGR3, SYNPO2L, SYNRG, SYT16, SYT8, SYTL2, TAB2, TACC1, TADA2A, TAF1B, TAFA2, TAMM41, TANGO6, TANK, TAOK3, TARS1, TARS2, TAX1BP1, TBC1D1, TBC1D32, TBC1D8, TBC1D9, TBL1X, TBX1, TBXA2R, TCF4, TCIRG1, TCP11L2, TEAD3, TECRL, TEDC1, TENM2, TENM4, TERF1, TESPA1, TET2, TEX2, TEX22, TEX26, TEX35, TEX9, TFF3, TFPI, TG, TGFBI, TGFBR1, TGFBR2, TGOLN2, TH, THADA, THAP12, THEM4, THEMIS, THOC1, THSD4, THSD7A, THSD7B, THUMPD2, TIAM2, TJP2, TLCD2, TLCD5, TLK1, TLL1, TLL2, TLR10, TLR3, TLR4, TM4SF1, TM4SF18, TM4SF20, TM4SF4, TMA16, TMC6, TMCC3, TMEM156, TMEM17, TMEM174, TMEM178A, TMEM182, TMEM184A, TMEM200B, TMEM217, TMEM242, TMEM244, TMEM265, TMEM45B, TMEM82, TMOD3, TMPRSS11D, TMPRSS11F, TMT1A, TMTC3, TMX3, TNFAIP2, TNFAIP8, TNFRSF11A, TNFRSF18, TNFRSF19, TNFSF10, TNFSF18, TNIK, TNNI1, TNRC18, TNRC6B, TNS1, TNS2, TNS3, TOMM6, TOP1MT, TOP6BL, TP63, TP73, TPBG, TPK1, TPPP3, TPRN, TRAF3IP2, TRAF4, TRAF7, TRANK1, TRAPPC9, TREM1, TRIM17, TRIM32, TRIM36, TRIM47, TRIM9, TRIO, TRIP4, TRIT1, TRMO, TRMT11, TRMT61A, TRMT9B, TRPC6, TRPM4, TRPS1, TRRAP, TSG101, TSHZ1, TSHZ3, TSLP, TSN, TSPAN12, TSPAN4, TSSK1B, TTBK2, TTC1, TTC29, TTC32, TTC6, TTC7B, TTI2, TTPAL, TTYH3, TUBA4A, TUBB2A, TUSC1, TUSC3, TWF1, TWIST2, TWSG1, TXNDC16, TXNDC5, TXNRD1, TYR, TYRP1, TYW5, UAP1, UBA5, UBAC2, UBALD2, UBAP2, UBASH3B, UBE2F, UBE2J2, UBE2N, UBE2U, UBL4A, UBN1, UBN2, UBXN10, UCHL1, UFM1, UGCG, UGP2, UGT2B7, ULBP2, ULBP3, ULK1, UNC119B, UNC5B, UNC5D, UNC80, UNC93B1, UPK1B, UPP1, UQCRC2, URB2, USH2A, USP2, USP43, USP47, USP6NL, UTP25, UTP6, UTRN, VAMP2, VAMP3, VAMP4, VASH1, VAV2, VAV3, VDR, VEGFB, VEGFC, VGLL4, VIP, VIT, VNN2, VPS37C, VPS4B, VRK2, VSIG10, VSIG2, VSNL1, VSTM2L, VWA2, VWA3B, VWC2, VWC2L, WDFY3, WDHD1, WDR18, WDR72, WDR75, WDR81, WDSUB1, WLS, WNK1, WNT10A, WNT11, WNT2B, WNT3, WNT3A, WNT4, WNT5A, WNT7B, WWC3, XDH, XKR9, XPNPEP1, YARS2, ZBBX, ZBED2, ZBP1, ZBTB2, ZBTB7A, ZBTB7C, ZC3H7A, ZDHHC11, ZDHHC19, ZFHX3, ZFPM2, ZFTA, ZFYVE9, ZG16B, ZMAT3, ZMYND19, ZNF121, ZNF141, ZNF205, ZNF214, ZNF217, ZNF233, ZNF239, ZNF33A, ZNF365, ZNF366, ZNF385B, ZNF395, ZNF407, ZNF429, ZNF469, ZNF474, ZNF552, ZNF556, ZNF574, ZNF579, ZNF592, ZNF593, ZNF608, ZNF609, ZNF622, ZNF644, ZNF714, ZNF774, ZNF800, ZNF804A, ZNF860, ZP4, ZRANB2, ZSCAN25, ZSWIM2, ZSWIM7, ZWINT, ZZZ3
Column: Data_Sheet_1.xlsx-Table_S3-Unnamed_28
Caption: Sequence and location of DER-specific and control guide RNAs  Click here for additional data file

Genes (883): A4GALT, ABCA1, ABCB11, ABCB9, ABCC1, ABCC2, ABCC3, ABHD16B, ABHD17A, ABHD5, ACKR3, ACOT11, ACTBL2, ACTG1, ACTL7B, ACTN4, ADAM8, ADARB2, ADCY7, ADCY9, ADH7, ADK, ADM, ADTRP, AEBP2, AGAP9, AGBL1, AGO2, AGRN, AHNAK, AHNAK2, AKAP6, AKNA, AKR1C1, ALDH3B1, ALDH8A1, ALOX5AP, ALPP, AMER3, AMOTL1, AMOTL2, ANK1, ANKRD2, ANKRD30BL, ANKRD40, ANKRD46, ANKRD9, ANO1, ANXA10, ANXA4, AP1S3, APOLD1, ARGLU1, ARHGAP18, ARHGAP23, ARHGAP24, ARHGEF16, ARHGEF19, ARHGEF28, ARHGEF37, ARID3A, ARID5A, ARL4A, ARMC2, ARTN, ASB2, ASB7, ATF7IP, ATP11B, ATP6V0A4, ATXN2L, AZIN1, B3GNT7, B4GALNT4, BACH2, BAG3, BAHCC1, BAIAP2, BAIAP2L2, BAK1, BBS12, BCAR3, BCAS4, BCL10, BCL11B, BCL2L10, BCL3, BCL6, BCL9L, BCOR, BDH1, BHLHE40, BIN1, BIRC3, BNC1, BOK, BTG3, C10orf67, C11orf86, C1QTNF1, C4orf51, C9orf50, CALML3, CAMK2B, CAPG, CASQ2, CASZ1, CBX7, CBX8, CCDC190, CCDC54, CCDC59, CCDC85C, CCDC88B, CCDC9B, CCL21, CCN6, CCND2, CD180, CD248, CD28, CD34, CD82, CDC42EP4, CDC50B, CDH26, CDH6, CDH9, CDK17, CDKAL1, CDKN2B, CEL, CELSR1, CFAP126, CFAP418, CHD9, CHST3, CHSY1, CHSY3, CIC, CIDEA, CIROZ, CITED4, CKAP2L, CLCA2, CLDN1, CLDN19, CLDN4, CLINT1, CLIP2, CLIP4, CLK3, CLMP, CLSTN1, CLXN, COA7, COL18A1, COMP, COMT, CORO6, CPA1, CRABP2, CREB1, CRIP2, CROCC, CRYAA, CRYL1, CSGALNACT2, CSNK1D, CST6, CSTB, CTAGE1, CTBP2, CTDP1, CTDSP1, CTDSP2, CUEDC1, CUX2, CWC27, CWH43, CXXC5, CYB561A3, CYB5R3, CYP11A1, CYP1B1, CYP24A1, CYP26B1, CYTH4, DAB2IP, DDIT4, DENND2D, DEPDC1, DEPP1, DHCR24, DIP2B, DISP3, DLG1, DLX2, DNAH5, DNAJB6, DNMBP, DPP9, DSC1, DST, DTX2, DUOX2, DUSP1, DUSP10, DUSP22, DUSP7, DVL1, DYNC2I2, DYRK1A, DYSF, EAPP, ECE1, ECI2, ECM1, ECSCR, EDN1, EDN2, EFEMP1, EFHD2, EFNA2, EGLN3, EGR3, EHBP1, EHF, EIF3CL, ELK3, EMP3, ENC1, EPAS1, EPHA2, EPHA6, EPHB3, EPHB4, ERCC1, ERG, ERRFI1, ETS1, ETS2, F2RL3, F3, FAAP20, FAM178B, FAT1, FBLIM1, FBLN1, FBXO25, FBXW7, FEM1B, FGD2, FGFBP1, FGFR3, FGFRL1, FKBP5, FLNB, FMO1, FOLR3, FOS, FOSL2, FOXA1, FOXC1, FOXD1, FOXK1, FRMD6, FSCN1, FST, FTH1, FTO, FZD2, GAB1, GADD45A, GADD45B, GALNT7, GAPVD1, GARIN5B, GCAT, GCNT3, GCNT4, GDF15, GET4, GIPC1, GLDC, GLI2, GLTP, GNA12, GNB1L, GNG7, GPC1, GPCPD1, GPD2, GPR108, GPR132, GPR15LG, GPR17, GRAPL, GRB7, GRHL2, GRHL3, GSE1, GSG1, HAAO, HAS3, HCAR2, HDGF, HDGFL1, HECTD1, HELZ, HERC3, HEXIM1, HEXIM2, HGFAC, HIF1A, HK1, HMGA2, HMGN3, HNRNPA3, HOOK2, HOXA1, HS3ST1, HS6ST1, HSD17B2, HSF2BP, HSPB1, HTR1D, IBA57, ICA1L, ID3, ID4, IER2, IER5, IER5L, IFFO2, IFITM3, IFNGR2, IGF2BP1, IGFBP3, IKBKB, IKZF2, IL12RB2, IL1B, IL24, IL38, IL4R, IL6R, ILDR1, IMPA2, INF2, INPP4B, IPO7, IRF2BP2, IRF2BPL, IRS1, IRS2, IRX2, IRX5, ITGA2, ITGA3, ITGB2, ITGB4, ITGB6, JADE2, JAG2, JARID2, KANK1, KAZN, KCMF1, KCNH5, KCNJ18, KCNMB2, KCNQ1, KCNS1, KCTD4, KDM6B, KDR, KIAA0825, KIAA0930, KIAA1328, KIF20B, KIFC3, KIRREL1, KISS1, KLF13, KLF15, KLF4, KLF5, KLF6, KLF7, KLF9, KLHDC4, KLHL31, KLHL38, KLRK1, KPNA7, KRR1, KRT23, KRT78, KRT80, KYNU, LAMA5, LAMC2, LARGE2, LCOR, LDLRAP1, LEP, LETM2, LFNG, LGALS3, LGALS7B, LHFPL2, LHFPL7, LHX1, LIF, LIMA1, LIMS3, LITAF, LMAN1L, LMO7, LMTK3, LMX1B, LPAR3, LRATD2, LRRC8A, LSP1, LTBP2, LTBP4, LY6D, LY6E, LYL1, LYST, LZTS2, MAFF, MAGEF1, MALL, MAPK6, MARCHF10, MARCKS, MARK1, MAST4, MBP, MC4R, MCAT, MCC, MCF2L2, MCTP2, MCU, ME3, MECOM, MED18, MED4, MEF2A, MEIS1, MEOX1, MET, METRNL, METTL15, MFSD2A, MGST2, MICAL2, MICALL1, MICALL2, MIDEAS, MKNK2, MLKL, MNT, MPP7, MPPED1, MPRIP, MRPL33, MSGN1, MTSS2, MTUS1, MUC2, MYC, MYEOV, MYL10, MYOF, NAALADL2, NBPF11, NCF1, NCOA3, NCOR2, NDFIP2, NDRG1, NDUFV2, NECTIN1, NEDD9, NEIL3, NEURL1B, NFIA, NFIC, NFKBIA, NGFR, NHERF2, NIBAN2, NINJ2, NKAIN1, NKPD1, NOBOX, NOD2, NOMO2, NOTCH1, NOTCH2, NOX4, NPEPPS, NR2E3, NR2F2, NR2F6, NRARP, NRBF2, NTPCR, NUAK2, NUDT12, NUDT18, NUMBL, NXN, ONECUT3, ORM1, OSBPL3, P2RY2, P2RY6, PAK4, PALLD, PAQR7, PAX8, PAX9, PCDH1, PDE4DIP, PDGFB, PDGFC, PDGFD, PDP1, PDXK, PDZK1IP1, PEBP4, PEX10, PEX13, PEX14, PFN3, PGF, PGRMC2, PGS1, PHACTR1, PHLDA1, PHLDA2, PHLDA3, PHLDB2, PIM1, PIM3, PISD, PITPNA, PITPNM3, PKNOX1, PKP1, PKP2, PLB1, PLCD3, PLEC, PLEKHF1, PLEKHG2, PLEKHG3, PLEKHG6, PLEKHG7, PLIN2, PLXNA1, PLXNB2, PMEPA1, PNMA2, PNMA8A, PNPT1, POC5, POU5F1B, PPIF, PPM1F, PPP1R12B, PPP1R13B, PPP1R14C, PPP2CA, PPP4R1, PRDM11, PRDM16, PREP, PRICKLE1, PRMT8, PROC, PROSER2, PRRX2, PRSS22, PRSS8, PSCA, PSMA6, PSMG1, PSRC1, PTBP1, PTGES, PTGS1, PTGS2, PTHLH, PTK2, PTK6, PTMA, PTP4A2, PTPN1, PTPN14, PTPRE, PTPRF, PTPRK, PTPRM, PTPRU, PUM2, PWWP2B, PXN, PYY, RAB10, RAB18, RAB27B, RAB7A, RAC1, RAC2, RAD51AP2, RAD51B, RAET1G, RAI14, RAMP1, RANBP3L, RAPGEF3, RAPH1, RARA, RARB, RASA3, RASA4, RASGRF1, RBBP8, RBFOX2, RBM38, RBM47, RCOR2, REV1, RFLNA, RFX3, RGPD6, RGS12, RGS14, RGS3, RHBDL2, RIN2, RND3, RNF144B, RNF145, RNF213, RNH1, ROPN1, ROS1, RPS14, RREB1, RTKN2, RTN4RL1, RUNX1, RUNX2, RXRA, S100A2, S1PR4, SACK1A, SACK1C, SACK1G, SBNO2, SDC1, SDK2, SEC22B, SELENON, SEMA3A, SEMA3B, SEMA3F, SEMA4B, SEMA6D, SEPTIN9, SERPINA3, SERPINB2, SERPINF1, SERPINH1, SERTAD1, SESN3, SFN, SFTPD, SFXN5, SGSM3, SH2D4B, SH2D6, SH3BP2, SH3GL1, SH3PXD2A, SH3TC2, SHH, SHISAL1, SIGLEC15, SIK1, SIPA1L3, SIRPB2, SIVA1, SIX1, SIX2, SLC10A6, SLC16A3, SLC22A3, SLC2A1, SLC37A2, SLC38A11, SLC38A3, SLC45A1, SLC45A4, SLC47A2, SLC4A7, SMAD2, SMAD7, SMURF2, SNX13, SNX33, SOCS3, SORCS1, SOS1, SOST, SOX18, SOX2, SOX4, SOX6, SOX9, SP3, SP6, SPC24, SPDYE1, SPDYE2, SPEG, SPIDR, SPIRE1, SPMIP3, SPNS2, SPP2, SPRED2, SPRY4, SPSB1, SPTBN1, SPTBN2, SRSF5, SSBP2, SSBP4, SSTR3, ST3GAL3, STAT4, STK17A, STK24, STOM, STPG4, STRN4, SULT1A1, SUSD1, SYNE2, SYNJ2, SYPL1, SYT8, TAF1B, TANGO6, TARBP1, TARS1, TBL1XR1, TBX1, TEAD3, TENM2, TENT5A, TESPA1, TET2, TEX44, TGFBR2, TGM2, TGOLN2, TH, THNSL1, THSD1, TIMP4, TINAGL1, TK2, TLR4, TM2D1, TM4SF1, TM4SF18, TM4SF20, TMBIM1, TMCC3, TMEM131L, TMEM156, TMEM17, TMEM184A, TMEM250, TMEM45B, TMX1, TNFAIP2, TNFAIP8, TNFRSF25, TNFRSF6B, TNFSF10, TNRC18, TNS1, TNS3, TNS4, TOB1, TOP1, TP73, TPPP3, TPRA1, TPRG1, TRIM11, TRIM32, TRIM43B, TRIM47, TRIM55, TRIM56, TRIM8, TSC22D1, TSPAN9, TTYH3, TUBG2, TXN2, TYW5, UAP1, UBAC1, UBALD2, UBC, UBE2H, UCN3, UGCG, ULK1, UNC5B, UPK1B, UPP1, USP2, USP40, UTP25, VAV2, VAV3, VEGFC, VPS13A, VPS4B, VWA3B, VXN, WASF2, WDR26, WDR38, WDR54, WEE1, WNT10A, WNT7A, WNT7B, WNT9A, WSB1, WWC1, ZBTB7A, ZBTB7B, ZCCHC10, ZDHHC19, ZDHHC7, ZFHX3, ZFP36L1, ZFP36L2, ZGLP1, ZMIZ1, ZMIZ2, ZMYND8, ZNF217, ZNF292, ZNF319, ZNF385B, ZNF395, ZNF396, ZNF469, ZNF488, ZNF552, ZNF608, ZNF750, ZNF778, ZNG1E, ZP4, ZSWIM4
Column: Data_Sheet_1.xlsx-Table_S4-Unnamed_8
Caption: Sequence and location of DER-specific and control guide RNAs  Click here for additional data file

Paper: PMC7758344 (part 2 of 3)
